Paper: PMC5885023
Gene lists read by software from the paper's tables and supplementary files (Rummagene). Names were converted to human gene symbols, whatever the organism studied; row order is not kept.

Column: mSphere.00038-18.nxml--Control_subject
Caption: group (Table 2) and in those from subjects in the HIV-1-positive, HTLV-1-negative control group (**Table 3**)  Virologic and clinical characteristics of women from the HIV-1+ HTLV-1− control groupPlasmaC1C2C3C4C5C6C7C8C9C10C11C12C13C14C15C16C17C18
Genes (11): C2, C6, PLAC8, C4A, C7, BBS9, C12orf57, C5, SUPT20H, C9, C3
